Gene lists read by software from the paper's tables and supplementary files (Rummagene). Names were converted to human gene symbols, whatever the organism studied; row order is not kept.

Genes (10): CACNA1D, KCNH2, KCNH7, LDB3, MYH7B, MYL3, MYL7, MYOM1, SLC8A1, TRDN
Column: NIHPP2025.09.17.676874V1-supplement-1.pdf-0-Unnamed_0

Genes (49): ACTC1, BMP2, BMP4, BMP7, BMPER, BMPR1A, BMPR2, CACNA1A, CACNA1D, CMYA5, E2F6, FGF10, FGF2, FGF4, FGF8, GATA4, GATA6, HAND2, HEY2, IRX4, KCNH1, KCNH2, KCNH7, MEF2A, MLIP, MYBPC3, MYH3, MYH6, MYH7B, MYH9, MYL3, MYL4, MYL5, MYOM1, NPPA, NPPB, PITX2, PLN, RYR2, S100A4, SCN10A, SLC8A1, SRF, TBX2, TRDN, ULK4, WNT11, WNT3A, WNT5A
Column: NIHPP2025.09.17.676874V1-supplement-1.pdf-0-Unnamed_2

Genes (45): ACTC1, BMP2, BMP4, BMP7, BMPR2, CMYA5, E2F6, FGF10, FGF2, FGF4, FGF8, GATA4, GATA6, HAND2, HMGA1, IRX4, ISL1, KCNH1, KCNH2, KCNH7, MEF2A, MYH3, MYH6, MYH7B, MYH9, MYL3, MYL4, MYL5, MYOM1, NEBL, NPPA, NPPB, PITX2, PLN, RYR2, S100A4, SCN10A, SLC8A1, TBX2, TBX5, TRDN, ULK4, WNT11, WNT3A, WNT5A
Column: NIHPP2025.09.17.676874V1-supplement-1.pdf-0-Unnamed_5

Genes (51): ACTC1, ACTN2, BMP2, BMP4, BMP7, BMPER, BMPR1A, BMPR2, CACNA1A, CACNA1D, CMYA5, E2F6, FGF10, FGF2, FGF4, FGF8, GATA4, GATA6, HAND2, HEY2, HMGA1, IRX4, ISL1, KCNH1, KCNH2, KCNH7, MEF2A, MLIP, MYBPC3, MYH3, MYH6, MYH7B, MYH9, MYL3, MYL5, MYOM1, NPPA, NPPB, PITX2, PLN, RYR2, S100A4, SCN10A, SLC8A1, TBX2, TBX5, TRDN, ULK4, WNT11, WNT3A, WNT5A
Column: NIHPP2025.09.17.676874V1-supplement-1.pdf-0-Unnamed_8

Paper: PMC12458260
